Paper: PMC11373345
Gene lists read by software from the paper's tables and supplementary files (Rummagene). Names were converted to human gene symbols, whatever the organism studied; row order is not kept.

Column: 12916_2024_3562_MOESM1_ESM.pdf-2-Primer_name
Genes (13): ATP5PF, CD1A, CD1C, CD1D, F10, F11, F12, F2, F3, F5, F7, F8, F9
